Paper: PMC11793774 (part 24 of 25)
Gene lists read by software from the paper's tables and supplementary files (Rummagene). Names were converted to human gene symbols, whatever the organism studied; row order is not kept.

Column: ppat.1012456.s013.xlsx-Mast-Unnamed_0
Genes (2275): TMX3, ALPK2, DMAC1, RAB3GAP2, UPF3A, STX8, PSMC3, ARID4A, ANKRD11, VPS45, GPAA1, CLIC1, EZH2, PER3, GALNS, SMIM13, DIP2B, ARL4A, SMARCE1, SLC25A37, ARRB2, HIKESHI, CDC40, POLR2E, MAGED2, TRIO, CALCRL, SOCS1, UAP1, SH3KBP1, CTNS, PHACTR4, NLGN1, PWP1, EP300, MIEN1, PTGER4, KLF13, ARMC10, KLF10, SLC2A3, ZBTB48, PNN, CTCF, ATRAID, TCTN2, ATP5F1C, GABPB2, ZBTB4, SERPINI1, STARD3, PRRC2B, TOMM20, ARHGDIB, EXTL3, PPP1R10, NAE1, SLC9A7, ENG, FHIP2A, SRP54, SIRT7, MAPKAPK3, CMPK1, YTHDC1, PCNX4, LGALS3, NOSIP, MAGEH1, JUN, GPR35, RPS23, MTPN, SLC46A3, KLHL12, MAST4, MYO6, ZDHHC20, GPBP1L1, KLHDC4, RPL13, MGST3, ITM2A, MCTP1, VPS11, ZNF326, BRI3, CFLAR, ATP5PF, RAB20, GAS7, HOOK3, POLR3K, SMC3, RPL19, CCDC88A, PHC3, SYT16, MAP7D3, TRDMT1, NDUFS4, TIGAR, STAB1, SYNJ2BP, PCNP, ACAA2, NAA30, HPS1, MAD2L2, CMBL, JUND, ITCH, TUT4, ERICH1, TMEM41B, TMEM9B, GNA15, NDUFS6, ZNF197, MTIF2, POLR2H, GSK3B, ADIPOR2, DOK7, ZMAT1, H2AC6, LUC7L3, ELOA, TRA2A, LAMP1, COA5, YJEFN3, GPATCH2, CKLF, ALKBH7, ARHGAP6, PI4K2B, CREB3L2, PPP1R15B, SREK1IP1, EXT2, FCER1G, HSPA5, KBTBD2, AP1S1, H2AJ, ATXN2L, PRKAG1, SERPINB9, NBR1, UCP2, RCOR3, RNMT, BLVRA, SSR4, CD300C, NAAA, TMSB10, CPNE1, STAT5B, AKAP9, MSRB3, CXCL16, CYFIP1, MT-ATP8, DPY30, SORL1, ENPP4, ETF1, SHOC2, DNAJC21, KCNG2, MAP3K8, PNKP, KDELR1, LARGE1, PPFIBP2, ZFP36, ABCC4, PER1, ZMAT2, COPZ2, PAXBP1, VAV1, BIRC3, RPL35, EXOC1, ZNF589, PLPP5, SPAG9, TMEM91, AP1M1, TAOK2, ACER3, PSMC1, FBN2, TXNIP, HSPH1, PHPT1, LPCAT3, VPS29, PRXL2C, HHEX, CEP290, ITGB2, FAM234A, IFIT2, BECN1, ALG3, ZHX2, TMEM176B, TXNDC9, TIMP1, MDH2, RGS13, CD164, MBNL1, CEBPG, KDELR2, AURKAIP1, NDUFB8, DSTN, RRP1B, FMNL2, B4GALT5, GNB1, CCDC174, NSL1, WDR46, ATXN7L1, RPS26, REEP3, CLNS1A, MT-CO2, THUMPD2, ARSK, SEC23A, LAMTOR5, CREBRF, ASTN2, EPS15L1, RNASEH2C, FOS, NAV1, OCRL, PLCB2, EWSR1, ATP13A2, XPNPEP1, CD44, YWHAE, AXIN1, UNC13B, MRPL9, EVI5L, THAP5, QRICH1, SARAF, TSC22D4, UBA5, EIF4E2, P2RX7, TCN2, SLC25A6, CHSY1, RAMP2, TBC1D5, GSN, MIDN, CNTRL, RHOB, CLIP2, ZSCAN18, SLCO3A1, EIF2AK3, TRAPPC2L, TMEM216, HMG20A, SLC39A7, MT-ATP6, ZNF346, CD58, PDSS2, OLA1, KMT5B, CD38, ANAPC11, NUP133, GBE1, EXOC6, DPP8, EMP3, PTPN22, SNX13, TET2, LBR, UBE2I, RPS6KA3, PPP1R12A, RBM15B, CEMIP2, ADD1, RPL22L1, FBXL5, ORMDL1, ALG13, ISYNA1, TSEN34, RNFT1, GNG7, SELENOF, RAB21, CDYL, NFKBIA, TIPE2, TMBIM1, IFT80, ATP5F1D, RBM8A, PLA2G6, LDLR, MECP2, TYROBP, GAPDH, SLF2, MAPK8IP3, IER3, POLK, GNG5, CCNI, EIF1B, CTNNAL1, NUP205, PAIP1, DPM2, CHP1, PYGL, NFAT5, BTG1, RAB6A, MAN1A1, PSMD8, RAB6B, XRCC4, ABRAXAS2, PRKCZ, LSM7, UBE4A, RPS2, TMEM164, GCSAML, DCPS, KATNBL1, PTPRB, RAC2, NRM, PITPNA, TRIM22, ARRB1, SPCS3, SH2D3C, ZNF596, TP53INP1, SHARPIN, RSU1, CBFB, IL16, PRR14L, TBC1D14, MAN2C1, COTL1, BMS1, RAB31, RPL10A, SNRPA1, XRCC1, ARMCX3, YIF1B, GALC, PDIA3, NANS, HSD17B12, IPO9, SRRT, RLF, THOC7, SLC25A10, BCL2L13, STK38, DDX49, PJA2, ALOX5AP, SEPTIN2, SERTAD2, FKBP3, TRAP1, TOX4, VDAC2, SOD1, ACYP2, YTHDC2, OSGEP, SPINT2, EHBP1, LAIR1, NFKBIB, ADGRE5, TMEM150C, UBR2, COPA, PTMS, COPG1, SAFB2, RSL1D1, CALCOCO2, UBE3C, LPP, WBP1, NFXL1, SAMTOR, ACTG1, STK24, VAPA, CPSF6, LRRFIP2, DLC1, RER1, RAB32, SEC14L1, NDUFAB1, TBC1D20, PHF11, SRFBP1, LRBA, CHRM3, NDUFAF8, H2AZ2, DYNLT1, MRPS34, BANP, FAF1, GRK2, PSMB5, ABHD5, PLD1, SELENOO, SMURF1, HDC, SCAF11, VPS72, LYZ, CASS4, MT-CO3, ACP5, PTK2B, ATP6V1E1, CIAO2A, NF2, LAX1, MTFR1L, FAM111A, VEZT, GON7, RPRD2, SLC66A3, INHBA, ZNF32, GALK1, SEC63, ZFHX3, SREBF2, AKAP7, MAX, ETV5, MANF, CCDC69, GFUS, LMF2, CACYBP, NPRL3, RTF1, NUP54, GBP3, NECAP2, BZW2, PRCC, YBX1, ANO6, UBA52, DOCK11, SURF1, SEPTIN9, RAB5B, TTC19, ANKRD46, GRHL1, MTF2, TAF6L, PSENEN, TZMP1, PPP4R3A, CCDC6, ZFAND6, DDX23, HSF1, ZMYND11, DUSP1, ABL1, DNM1L, GALNT2, MT-CYB, TLN1, RTRAF, NIFK, ARL4C, TBL1XR1, NDUFB2, LIF, NADK, CSGALNACT2, APBB1IP, CHIC2, SLC25A3, OS9, FBXL17, ACTB, USPL1, SMIM1, URGCP, GCFC2, EXOC5, SP110, MAP3K11, MAGT1, RAN, ZMIZ1, SRSF10, GRB2, KAT2B, CYC1, ALS2, ZSWIM6, DNAJC9, OSM, TPRA1, KARS1, UBE2V1, RAB8A, ADARB1, SDCCAG8, ZNF521, HS6ST1, RBM5, KANSL3, MZT2B, RPL23A, PRRC2A, USP22, CRAT, MMP25, TBC1D13, ATRN, DPAGT1, PHRF1, SCP2, PARP14, MRPS12, RHEX, USP4, POLR1D, ZFPM2, MED29, UCHL3, KAZN, HIF1A, FNBP1L, GPATCH8, HEXD, PEX2, EML3, ZNF45, TTI1, FBXO34, SYNCRIP, BBS9, NAP1L1, GSE1, SLC35H1, PLA2G4A, JUNB, CARNMT1, HACL2, SMCHD1, NUFIP2, BTK, MSTO1, GPR65, RCC2, PRG3, HS3ST1, NFIL3, LPIN2, BRD7, DDX1, MRPL40, BLOC1S4, SLC25A13, GMFG, CNIH4, TBCC, SLC39A3, RACK1, SMNDC1, IL15RA, ANKRD42, RPS4X, ATIC, STT3B, ATP9B, NUDT9, PDCL, ATP6AP2, OPA3, ULK2, MPP1, RGS10, HAGH, ARPC3, STARD7, GSTM4, DENND10, NOP53, SLX1A, TMEM165, SPRED2, RNASE6, SMCO4, NENF, RNF167, D2HGDH, HP1BP3, MCUB, WASL, DOK2, GRID2, SERTAD1, DCAF6, MARCHF8, USP28, AKAP10, ERO1B, EVI2B, MLEC, GSTO1, TGFBRAP1, RBBP8, GLIPR1L2, EIF3L, RHOA, FYRD1, BABAM1, NUDT1, SCFD2, SLC39A11, HSPD1, TRAM1, HERPUD2, TTC23L, TSG101, ACSBG1, DENND5A, ANKH, ATG101, MLLT10, NFYB, CCDC59, ANXA11, NAA25, XRN2, DARS1, NT5DC1, SLC35F1, SLC30A5, ZNF569, PRKDC, RB1, PATL1, BABAM2, RGS5, COX5A, PDHB, ESAM, H1-0, DDX50, RNF138, PTGS2, UBE2G2, USP15, PPIL3, NDUFAF3, PTPA, LIMK2, TAB3, CORO1C, CEP85L, GALK2, CDKAL1, RANBP1, MRPL33, GNL1, PCBP1, PFDN2, PSMD14, RPS5, MSH3, SREK1, SOX4, BAD, CERS4, MBD1, GIGYF2, NUP98, DCUN1D5, MRI1, ID2, GTF2I, MMADHC, TIPARP, ATP1A1, PTPN6, MITD1, ADRB2, GSTP1, PIK3AP1, NUP107, TRAF1, SYN2, SLC9A9, CD63, WDR7, ARID1A, TMEM59L, HERC1, PBX2, TMCO4, NOP10, MAGI3, GORASP2, CDC37, ATOSA, TMED10, PHF21A, USP9X, CFAP97, RPS29, GPALPP1, ANXA3, ADAM10, DNAJC19, VWA5A, HMGB2, APPL1, HCST, ST3GAL5, N4BP2L1, RCL1, PCYT2, ALDH1A1, ADSL, PLP2, ZFR, ATP5PD, FAM133B, DNAJB1, NUP85, NRAS, AKT1, STAM2, ATP5F1B, SYNGR1, MRPS9, MYSM1, FBXL4, EIF4B, TMED4, NOS1AP, SMARCA2, KEAP1, P4HB, TMA7, VDAC1, HUWE1, RHBDD2, TOR1AIP1, SAT1, MYO1C, PANK3, WASF2, MSH6, ITGB3BP, ZNF451, RPL5, RASA1, ARHGAP1, ACOX1, RSPRY1, CHRNE, LMNA, FNDC3A, ANO1, LMAN1, RYBP, ANKRD12, ILF3, ARHGAP31, TM9SF3, ITM2B, SEPTIN11, TSPAN14, DBI, ROGDI, RRAS, H1-2, SPRED1, SCAND1, SLC7A5, RIPK2, BRD8, HIPK2, NCOA4, TBC1D25, SASH3, UBR1, UBE2Q1, GPHN, CD9, MAPRE2, HS2ST1, RPS13, SDHA, KDM2A, FAU, RIOK1, APBB3, IKBKG, ROBO2, SPN, WDR48, ZNF407, TNKS, PTAR1, STAT3, AHCYL1, MANEA, METRNL, RNF150, COX8A, TMEM212, PIK3CB, PHB2, AKIRIN2, AP2A1, KLHL9, ERO1A, PAFAH1B1, HADHA, COMMD1, EEA1, RASGEF1C, CHD6, CIAO2B, AP3S1, PLTP, BFAR, ZCCHC10, SQSTM1, RPS6KA1, ITGA4, RBAK, NAB1, COMMD10, NHP2, TFDP2, PSMD4, LAP3, ZC3H15, HIPK3, PSTPIP2, YEATS2, COPS3, GPD2, CRYBG1, ZBTB14, ANXA6, RBBP4, TAF9, AP1S2, SLC38A8, SEC62, CD2AP, IL7, UBE2D3, MOB4, ROCK2, TIAL1, SCAMP1, CTTNBP2NL, KIFBP, GLRX, STK26, TGFBR2, HYI, LSG1, SSH3, MORC3, VTA1, SRGN, RAB9B, PLGRKT, INTS3, UFC1, CHST11, ZUP1, SEC24B, SFI1, UGP2, MAFF, ARL6IP4, FBXW5, GALNT1, SEM1, ARHGAP21, RGS2, ADIRF, TMEM50B, LSM12, NOP14, ELK3, FRS2, SUMO3, LAMTOR2, GCH1, MOB3C, GOLGB1, PRKACB, DDX24, ALG6, TMED9, EMILIN2, REV1, CREG1, SNRPD3, FKBP5, NDUFAF2, WDFY4, OTUD1, TMEM87A, GHITM, AK2, HNRNPU, SF3A1, RBM26, FUBP3, PAQR7, RHOQ, PIP5K1B, MAD1L1, BIRC2, CLK3, IFI6, NDUFS8, PSMA5, ICAM1, RAB7A, TRIM13, H2AZ1, ATF6, CLPTM1L, CINP, CALR, HAT1, AMDHD1, VRK3, RABAC1, DMXL1, BASP1, CD151, CERS5, BTAF1, NSF, ECD, RASA2, NDUFA8, FUCA2, HSD17B10, HERPUD1, ATG10, ZNF609, ACOT13, RCSD1, HYCC1, AQR, STAT4, GORASP1, NFKB1, AKAP13, MAK, CHN2, PMP22, SKAP2, DBNL, RPP21, STIM1, TRAPPC9, SETD5, PDIA4, CUL3, PFN1, NDUFB7, RBM23, MTCH1, RLIM, SAT2, RNF6, MTO1, TSPAN31, CCDC9, HADH, MED15, B3GLCT, TMBIM6, CHERP, CAMSAP1, FBF1, SSU72, NELL1, SMAD2, SART1, DRC8, KANSL1L, CLTC, GNG11, EEF2K, GNS, UBE3A, IKZF5, IRF1, COX20, NAMPT, INPP5D, MOV10, HPS4, LFNG, PYCARD, HSPA14, CCDC186, LDLRAD4, NR4A3, BAG5, SRPK2, KDM1B, GLOD4, SPCS2, ERP44, RBM43, OSTC, ERN1, TES, NPC2, ANKRD33B, TNPO3, TRH, PLEKHA1, DHX32, UBXN2A, PSMC4, DNAJB12, SLC25A44, SPECC1L, CEBPZ, TRIM27, NPEPL1, SLC45A3, PHF3, TMEM242, RPA3, CD48, MT-CO1, CAND1, RNF13, BLM, SOD2, APOE, SLC52A2, EPAS1, PAPSS2, CELF2, KLF6, FOCAD, PPP1CA, SEPTIN10, GMPR2, ETS2, TM2D1, RNF144A, PPP1R9B, DDX46, THAP12, PDK4, CBX3, TPM1, EI24, TMEM248, CRYZ, TXNRD1, PNPLA8, ANKRD28, MYO1G, PPP3CC, OTUD5, PLEKHA2, ICE1, SRGAP2, AP5M1, NRGN, TPST2, MARCKSL1, NDUFB11, SNX12, CDKN2AIP, YTHDF2, TNFSF10, NOP56, RAI1, UBL4A, CYP27A1, NT5DC2, PLAGL1, PARP2, RASSF2, CPT1A, SPTBN1, PSME4, MESD, MKNK1, NCOA5, UQCC2, MRPL23, USP24, SMAD7, MRPL51, ARL5B, PAF1, AUH, BRD3, PTPDC1, ASL, SERPINB1, TGOLN2, BCCIP, VPS13D, VCL, DNAJC1, PAXX, CDC42, PPFIBP1, NR4A1, PFKFB3, GLS, CAP1, FNBP1, DHX9, LTN1, MICB, GDI2, RPL3, DHRS9, HPGDS, BNC2, WSB1, STX11, MAP3K4, NDUFA5, PTP4A1, TTC17, DDX3Y, SYNE1, PUF60, MARCHF3, FIG4, XPO1, IL18BP, TIMP3, GRK3, TMEM45A, MRPL32, RAB11A, MICU1, GTF2H4, UBL5, CTNNB1, SYNGR2, MRPS14, ZDHHC14, ATP7A, GDI1, FCRL5, SGK1, TFB1M, ATP13A3, FBXL14, RABL6, MBTD1, SSBP3, MIIP, TMEM238, TRIP11, ATP10D, MICAL3, DSE, SUB1, MGST2, POLE3, ARHGEF3, KIT, XBP1, TMEM258, DAZAP2, MPHOSPH8, TMEM63A, MILR1, ISG15, IFT88, ARF6, SNX4, PCNX1, ADAR, AOAH, CACNA1F, SMURF2, TNNC1, PGRMC1, TRNT1, MRPS31, SACM1L, FHL3, CTBP1, SKIC3, ERG, ZMYM4, HNRNPA0, PLIN2, SELENOK, CHMP4B, HNRNPDL, SLC24A3, CCT3, SPCS1, MITF, RGS12, CPQ, SNX25, TLK1, RIC1, LLPH, PDCD10, ZRANB2, RPN1, AHCYL2, SCIN, DENND1A, PMM2, YARS1, PLEKHB2, TSEN54, SLC38A9, FOXN3, RAB2A, PRRC2C, KLF2, TRAPPC5, METTL15, GTF2H1, TRAF7, SNAPC5, NKAP, VKORC1L1, SFTPC, NFATC3, GPR107, ARID1B, SPAG7, AOPEP, ELP2, DENND1B, ELOVL7, CEP44, SPG7, SLC25A20, CYTH1, SKIL, FCER1A, CDC14A, IDE, HIPK1, DYNC2I1, FERMT3, LSM6, ZNF331, CAV1, RBM6, TRIB2, RAB14, TRIP10, PGGHG, MNT, CYRIB, CPLANE1, TMEM126A, TBC1D2, CFAP410, DDX6, PSPC1, RSL24D1, SSR2, MAPRE1, ATP10A, PHIP, MT-ND4, LETM1, MBNL3, DCAF12, TAMALIN, KRT10, MAPK3, SH3PXD2A, LAT2, INPP4B, TNRC6A, NIBAN1, SNU13, TSPAN3, MT-ND6, SLC30A7, IGFLR1, RBIS, STX17, RWDD1, DPF2, KLF4, ZNF37A, GLUL, CLDN1, RSRC2, PRDX4, ZDHHC3, CIAO3, ZMYND8, STYXL1, BAZ2A, RPS11, ANKIB1, TRMT10C, NFIA, GABARAP, ERLEC1, SYNJ1, PLAAT4, LYN, FBXW7, CHD1, RPS7, CTSD, NT5C3A, NXT1, TAPBP, PPDPF, PSMB3, GET1, CASP3, GID8, H2AC20, WDR5, MRPL37, OSBPL8, RRP36, PLAT, EIF3F, ARRDC1, GSPT1, EDF1, RBM42, POLR1F, CHMP2A, IL17RA, AMZ2, LMBR1L, ATP5PB, PAPOLA, UBN2, LRRC41, ZBTB16, FOXN2, TLCD4, SENP2, SLIRP, MRPL14, PCBD1, SRP9, RELCH, CEP250, DHX29, SH2B3, GAB2, EMD, TRIM41, WDR45B, ZFAND2B, SNTB1, PSMD1, UBXN6, MAF1, CSF1, ELOVL6, PRPF6, YPEL5, NR1H2, LATS2, SENP5, USP16, GTF3C1, DGKA, MPC2, BCLAF1, ADSS2, SETD2, CTSC, BRK1, CHST12, IKZF2, CNN3, ARAP1, PIK3R1, ATF7IP, PTPRC, YBX3, DNAJC24, ANXA7, RUNX1, PTTG1IP, MRPL11, RCOR1, HECTD1, CCDC82, IDUA, PURB, PIP4P1, USP48, FMN1, TRIM38, RNF141, IMPA1, HYOU1, DHRS7, NSMCE2, SF3A3, NINJ1, CD52, SWAP70, SMARCAD1, SLC4A7, HACD2, CASK, SKA2, ACTR2, POR, EIF5B, PPP1R35, KIAA0040, BLVRB, ARL13B, TMX4, BAG3, PES1, MRPL24, PHF8, SLC44A2, PGAP4, ZNHIT6, SUPT3H, CHID1, ANGEL2, RIC8B, BLMH, TIMM23, UBALD2, ZBED1, ETNK1, RALBP1, TRA2B, USP25, AGAP1, TMEM59, VSIR, LRCH4, IMPA2, SRP72, DNAJB9, ZNF426, SLC71A2, ANAPC13, SSR3, PFDN6, TM9SF2, RNF5, TWF2, MAT2B, MTMR3, SLFN13, LARP1, OAZ1, ASCC3, TCEA2, RAB1B, CAMK1D, PILRA, CCNY, ESF1, CDC42SE2, SLCO4A1, CHD4, DGCR2, EIF4G2, DDA1, TUBA4A, SURF4, SLC17A5, TCEAL9, FAM222B, PPP2R2D, CREB3, ARHGAP17, IDH1, IMMP2L, FGFR1, BIRC6, SESN3, MMD, CCPG1, FAR2, SNRNP27, FASTK, MKKS, RAB5A, MMP2, AGPAT5, HOPX, C1QBP, IKZF3, FAM177A1, LRRC58, PSMB6, BCL2, MINDY1, SUZ12, NKAPD1, CCNK, KDM5A, POLR3GL, WDR74, SNRPC, SP1, ATP5MJ, PDE3B, IQSEC1, SIPA1L2, MED21, C5orf15, SCMH1, DDB1, JPT2, SLC6A6, SPTY2D1, FADS1, ASH1L, MRPL10, TRPS1, FYTTD1, OTULINL, ECI1, CDC5L, TRAPPC10, SPARC, TESPA1, TTC32, HDGF, DTWD1, RBM25, PRKN, SIL1, FCRL3, PPT1, GFI1B, NIPSNAP2, S100A4, CREBL2, ZBTB11, EIF3A, RPL27, FXYD5, METAP2, RDX, SLC11A1, LEO1, ZXDC, VAMP8, PM20D2, NSD2, HSBP1L1, TRIM5, UBL7, FBXO9, ST6GAL1, POLE4, PPIP5K2, STK40, CNOT6L, CEBPD, PSMA7, USP36, CFAP36, TRAK1, RASSF1, MED23, WDR20, PRSS16, CRTC2, LPAR1, GFM1, DYNLT3, RCC1L, P4HA1, IBTK, RHEB, RNF187, TBCB, ARMCX2, SF3B2, SETD7, TMEM60, MYO1D, PDZD8, ITPR1, RPL36AL, C2CD5, SDHD, SNRPD1, ZC3HAV1, SORBS3, FANCE, TRIP12, MYO1F, LEMD3, MED27, MAP4K4, APMAP, CAPN7, EIF4A1, ATP11A, KDM6B, SUMF1, TNIK, RGS18, CYSTM1, EIF4A3, PNKD, PPCS, MYADM, NIPBL, KMT5A, PUS1, TMEM205, BSCL2, PSMA6, KLF11, MEMO1, MFSD8, ACTR1B, RRAGD, SNX9, ARHGAP32, DERL2, VPS41, DTNBP1, POLR2F, PTP4A2, ZNHIT1, RIF1, RILPL2, STAT1, CD46, CCDC12, RELL1, OPA1, DDX27, ZC3H10, RPAP2, POLR1H, TMEM208, POLR3C, EEFSEC, UBE2S, STK10, DDX5, NF1, JMJD6, NICOL1, LMO4, MCFD2, NDUFC2, MAN1A2, HINT2, DNAJB4, ZNRD2, CAMSAP2, DHX37, ALAS1, ROCK1, PBX3, CANX, COX5B, GLRX5, TRAPPC3, LRPPRC, FMO2, EID1, SBDS, NOL7, PLXNC1, EPSTI1, TCF25, KRAS, ZNFX1, NCAPH, MRPS26, CDK17, CCL5, YIF1A, RASSF5, SMAD3, NUP50, VCPIP1, MAPK1IP1L, ENSA, NKTR, CHKA, IL13, VPS13C, CARMIL1, CHCHD6, EML2, BTN2A2, MOB2, CCM2, CITED2, ATF2, CERS6, TMEM131, ZNF460, TTC39B, WDFY1, CMA1, WDR44, RFX7, AEBP2, SLC38A11, SERINC5, USP37, CCDC97, CCNT1, TMEM183A, GLT8D1, SNAPC2, SSH2, NEMF, COPS6, RALGAPA1, RPS20, MAML3, COPS5, CTSZ, CAMKK2, LAPTM4A, TESC, CCNL1, UBE2K, LTC4S, ELF2, COMT, ARB2A, DGKZ, PPIG, FCGR1A, NAA20, AIFM3, TRPV2, CTDNEP1, VAV3, NEDD4, ACADM, QKI, FKBP1A, OSTF1, VMO1, UBE2D1, SLC50A1, CDK6, MXD1, PTPRCAP, HECTD4, ZNF44, PRMT9, USP33, MED13L, CPSF3, DIS3L, TPP2, HCFC1R1, WNT11, PAK1IP1, NFATC2, ZCCHC17, ACTN4, DERL1, MPLKIP, ETV6, SMC6, PIP4K2A, COX4I1, SGMS1, EIF3J, TMEM11, MRPS30, DPY19L4, TMTC4, SHPRH, CAPG, MTHFD2, MRPL28, COA6, ZNF12, SGF29, IFRD1, DUSP22, KCNAB2, OAZ2, USP1, IL2RA, YWHAZ, PDE8A, MRPS18B, PSMB9, MFSD1, RRP1, EXOSC7, VEZF1, RNF181, ANKRD13D, GSTM3, SRSF5, NSRP1, KDM3A, DZIP3, KRIT1, PPP1R11, DCTN4, DACH1, MGP, DNM2, SEC13, LSM2, ATP1B3, PIK3C3, IL1RAP, ATP6AP1, ADORA2B, ACSS1, ANXA5, TUBA8, JAG2, BACH1, NAA38, NUP62, ABCB7, ATRX, PSMD2, CTNNA1, PSME2, TLE2, FDFT1, NDUFB3, VCP, TMX1, NOM1, TSR2, CDKN2D, HINT3, BEX4, SNX14, AATF, RBM34, TM6SF1, RARRES1, AP5Z1, BEX2, RSRC1, ST13, TBL1X, SLMAP, NIPSNAP3B, TUBB6, PHKG2, RNGTT, PLAU, PLEKHO1, TRIM4, ZNF503, DOCK2, N4BP1, ITPR2, WARS2, REST, LRWD1, CENPS-CORT, PRIMPOL, SZT2, COMMD9, USP10, CSPP1, HMGCS1, MIS18BP1, RDH5, CDK19, DRAP1, PPM1H, USF1, ARHGEF12, TPP1, TTC28, NDUFB4, CCNYL1, CCDC47, DESI2, PTGER3, GUCD1, RAB11B, MINDY3, LRRFIP1, ATP2C1, NBN, CARHSP1, FCHSD2, IPMK, CAVIN2, SAFB, SLC22A15, HEBP2, RARA, MARCHF6, URI1, BTF3, KIAA0319L, MED25, SAP30BP, ADPRH, NPM3, VPS35L, OXSM, NFIC, PSMA1, CMTM3, SLC36A1, LRPAP1, GADD45A, CFAP20, COMMD6, MOXD1, MYL12B, IFT57, ANKRD44, RASGEF1B, RBPMS, ARHGAP12, NELFA, NDUFS3, ZBTB17, S100A10, SLC25A36, SMS, MT-ND4L, TRERF1, ARL2, BPNT2, C1D, MT2A, CHCHD2, ELOC, VIM, TRNAU1AP, HIBADH, CUL4A, BRD9, MED31, RNASE1, MFN1, NDUFB10, CORO1A, WAS, PNP, HIBCH, HACD4, SF3B4, EIF1AX, STX10, GRN, DDB2, STN1, KIAA1328, WDSUB1, CHMP7, MCRS1, LPCAT2, MANBA, POLDIP3, PIAS4, PITPNB, MTFMT, SMC1A, BAG1, AP2S1, OSBP, TMEM185B, PTPMT1, SYAP1, PRKCE, CLK2, G2E3, ASPH, AKAP17A, AIMP1, SMIM29, TGS1, DMPK, RTL8B, FER, S100A6, CBX6, TMED5, MICOS13, PIK3IP1, SHQ1, TCF12, SP2, JADE2, OGDH, SLC29A1, PSIP1, ABR, ABI1, TIMM17A, CRPPA, SZRD1, TPD52L2, FKBP8, RNF216, LDHB, SCAMP2, PRKAG2, OGFR, PITHD1, STAU1, MTHFD1L, CYCS, NRBP1, RNF130, SNF8, ANP32B, VPS28, SEPTIN7, PRDX5, PTPRE, ZFAND3, RELN, INO80, KDSR, GIT2, B2M, APIP, ARIH2, KLF3, WDR33, ATG5, MPDU1, SLC25A1, CLTB, RAD51B, SLC25A30, LAMTOR1, MTREX, TMF1, TSC22D1, GOLGA7, LDB2, ERLIN2, KLHL18, CST7, PCMTD1, CYB5B, HSPA8, HS3ST5, TSC22D2, GUCA1B, FRY, RPS15, HSP90B1, NCOA7, PAM, SPOP, PMAIP1, ERCC3, STRN3, SLC41A3, BLCAP, PHKA2, SNX6, BTF3L4, VPS35, SEC61G, CD69, POLR3H, SEC61B, CITED1, PARVB, OXER1, OXA1L, TSPYL2, HNRNPR, SMARCC1, RAB1A, BAIAP2, RNF149, UFSP2, CPNE3, PYGB, FRMD4B, GOLIM4, ROMO1, ST3GAL1, UTRN, BLOC1S5, ASAP2, TATDN1, VPS37B, TBC1D24, ITFG2, MCUR1, EPRS1, RPL26, PTOV1, PLCL1, PRDX2, BHLHE40, PFDN5, CMTM6, STON2, HMGXB4, LRP4, WWOX, SLC7A6, STX5, VPS26A, PFKP, ERGIC1, DROSHA, FOSL2, ZC3H12A, MRPL17, DYNC1H1, ACADVL, NR3C2, RNF19A, SLC43A1, LAMP2, ARL8A, ABCF3, HOMER3, IL18R1, RAD52, ORMDL2, PRPF31, EIF4G1, EXOSC8, SLC12A4, TNFSF12, NISCH, PSMF1, PSMA3, SLC66A2, ISCA1, GPSM3, NMS, FUBP1, SAV1, CD74, HGSNAT, TRIM56, CD82, MRPS21, MIMS2, DHPS, TUT7, IL4, PTPN18, RAF1, PSMD6, CCAR2, R3HCC1L, TRAF6, COMMD3, RGCC, DESI1, MAP3K3, RUVBL2, ZNF770, PSMB8, BMPR1A, TRIM52, PCCA, BEX1, ST7, PSMG1, SP4, ACD, GLA, RAMP3, MTX2, UBE2Q2, CYTH3, EXT1, DNAJA1, SETDB2, ADAM17, RNF169, ZC3H13, PPIL4, TNFRSF10A, SNRPN, RCN2, HMGN3, TET3, SLC38A1, TUBB, TSC22D3, MCU, PRSS53, BAG6, NCOR2, PYURF, SUPT20H, TSACC, PRKACA, PTPRJ, TNFAIP3, PIAS1, SCUBE1

Column: ppat.1012456.s013.xlsx-Myofibroblast-Unnamed_0
Genes (253): LUM, COX7C, VIM, USE1, MT-ATP8, MT1X, ANGPT1, IRF1, SLC29A1, FNDC1, SLCO2A1, H1-4, TRABD2B, ASPN, JUN, FN1, TUBB, KLF6, SLC4A4, ITGA8, MAMDC2, FKBP5, MCL1, MT-CO3, OS9, PAPSS2, PDE5A, MICB, IGFBP5, AMOTL2, FOS, NDNF, GEM, TGFBI, RPL23A, RPS20, H1-3, ENC1, HSPH1, GPM6B, COL3A1, ECE1, FBXO10, SGCD, COXFA4, BHLHE40, ANTXR1, TSC22D1, PER1, TSC22D3, ADORA2B, IGF2, APOE, FIBIN, MMP2, CHIC2, HIC1, COL1A2, MMP14, NFIL3, COL1A1, COL4A1, SPARC, SLC3A2, RARRES1, RPL35, TXNIP, MT-CO1, ADIRF, CHRDL1, MYO1B, ANXA2, NXPE3, MT-ATP6, SOCS3, CFH, KLF9, RPS24, MGP, VCAN, MAML2, CREB5, NDRG2, TRA2B, C7, ACTA2, IFI6, YBX1, SERTAD1, ZNF804A, CRISPLD2, C1S, PCSK5, NBEA, NSG1, SOX4, GRIA3, COL4A2, GDF10, SPRY1, H1-2, CREG1, MAP3K20, MARCKSL1, H2AC20, IFI27, FBLN1, BTG2, NAALADL2, NFKBIA, DMAC1, MT-CYB, NIT2, IGSF10, CLU, LMO4, LOX, PTPRM, ROBO2, JUND, STAU2, PODN, ADAMTS8, SAT1, FXYD1, CCN5, EFNA5, ZZEF1, SLC40A1, SFTPC, SLPI, ZFP36L1, GLIPR2, MZT2B, HSPA8, NDN, TMOD1, RPL28, HSPB1, TAF1, CCNL1, JUNB, MYH9, HBB, THY1, ID2, CDK2AP1, LRP1, ARID5B, NEBL, LHFPL2, ATF3, TRIB1, KLHL23, PAM, TNC, CCN2, HERPUD1, CH25H, DEFB1, PSMB9, MT-ND2, LHFPL6, DYNLL1, MT-ND4, EPB41L2, B2M, DUSP1, AKAP12, SYNGR2, SERPINB1, ZC3H10, TMTC2, LTBP1, AOPEP, FST, SERPING1, EGR1, TAF7, IGFBP7, FOSB, CISH, S100A4, ADAMTS1, MATN2, HDAC2, NR4A1, SYT1, RPS4Y2, CSRNP1, POSTN, C1QTNF5, PIK3R1, MT-CO2, VSNL1, GADD45G, ARHGDIB, POLE4, RBPMS, TPM1, ITM2A, SERPINF1, QSOX1, RPL37A, TNS1, SVEP1, FBXO32, CCN1, THBS1, SDC2, FLRT3, RSPO2, ECRG4, COL6A2, SLIT3, PRELP, FOXO3, RGCC, PLXDC2, AGPAT5, PAMR1, H1-0, PPP1R15A, HTRA1, DOCK10, ETS2, ARSB, APOC1, CD74, GUCY1A2, LRRN1, PHEX, GLUL, MAFF, ZBTB16, FAU, FOXO1, ZFP36, LAMP1, THSD4, CEBPD, CXCL14, MT-ND4L, SAMTOR, RPS4Y1, ITGA1, AFDN, MT-ND5, LEPR, RPSA, AOX1, PTPRG, TNFSF10

Column: ppat.1012456.s013.xlsx-Neurtrophils-Unnamed_0
Genes (632): UBR1, CIB1, MT-CO1, CDC42, GSK3B, H2AC6, TLR4, ITPR2, MX1, MEGF9, TBC1D24, GLIPR2, RABGEF1, ATP6V0A1, LMNB1, RPS20, TMEM127, NCOA3, EIF4A2, PRKCB, PGLS, RAC2, INPP5D, RBM33, DENND5A, ATP1B3, SLC45A4, AGER, TRANK1, LYST, DDX3Y, DENND4A, ST6GALNAC2, LAMTOR3, ATP11A, CTSS, MSN, GPAT4, SKP1, RLIM, RPH3AL, HGS, SESN2, ARGLU1, PLAC8, GPSM3, NXPE3, CAPZB, CERT1, ATP7A, OGFRL1, CDC42SE2, ACSL1, MAT2B, DAPK1, CASS4, ANO10, GCLM, MYL6, RGS14, TPK1, SKAP2, PTGS2, NCOA1, G0S2, JAK2, HSPA8, SEC62, MT-CO2, MARCHF7, HEXIM1, PNPLA2, RPL35A, SH3BGRL, PRDM8, ATP2B1, RILPL2, SRPRA, CPPED1, IL6R, MT-ATP6, DUSP6, S100A9, NT5C2, IL17RA, ZFAND6, CD58, RNF167, GLUL, PCGF5, AP2A1, RPL39, AIF1, PTEN, HSPB1, TNFAIP6, PRR13, PPP1R15A, MOB3A, PELI2, LYZ, TINF2, UBE2L6, WBP2, CRISPLD2, CLEC4E, RAMP3, TNFRSF10B, NME2, SDCBP, CLEC4A, PPP6R3, KIF13A, ARHGAP25, TSLIG3C, SEC14L1, PLBD1, UBAP1, PPM1D, TNFRSF1A, CYBA, EIF3K, PRKAR1A, TLN1, HERC5, RPS14, ATP5PO, MT-ND4L, SQSTM1, HSP90AA1, CTSD, PLA2G7, RBM39, GCA, KDM6B, TBL1XR1, TM7SF3, STAT1, RPS11, WFS1, FGFR1OP2, MAP3K8, CYP4F8, RXRA, TGFBR3, GNG5, CEBPD, PECAM1, MT-ND4, ZEB2, LAPTM5, NCF1, NT5DC1, PHACTR1, SMDT1, MBOAT7, PDCD5, YBX1, CAMKK2, PRRC2C, RRM2B, SLC25A51, HNRNPC, SLC2A14, NLRX1, MRFAP1, FLI1, TUBA4A, LTB, FGL2, STAT2, TLR2, MYO1F, ATRX, PLAUR, TSPYL1, FCHO2, CPNE1, PTBP3, GNG11, COX4I1, TSPO, PGAM1, BRD4, DNAJB1, OAZ1, KLHL2, SNX18, RPLP1, UBE2B, GNA13, DSTN, CDS2, EAPP, B4GALT5, GALNT1, GPR137B, RHOB, DESI1, TKT, RCSD1, UBA52, SF3A1, LASP1, KIFBP, NFIL3, CHRNE, STX4, FBP1, PPP3CA, DOCK4, IRAK3, ZC3H10, CEP135, CXCR2, TSPAN33, TOP1, FRY, LPCAT1, AMFR, NLRP12, IFIT1, TSPAN32, ADORA2B, EFHD2, TSG101, ALOX5AP, ETF1, STYXL1, ZFYVE16, TGOLN2, JAZF1, OS9, TPT1, APOBEC3A, IFI27, RPS7, RABGAP1L, COTL1, LILRA3, MT-ND2, SRI, ANTXR2, POLD4, IRF1, STMP1, MZT2B, ADGRE2, MTCH1, FBXO34, EPS15, CLK1, EMB, GPBAR1, CNST, GAPVD1, CPD, ST3GAL4, CXCR1, METRNL, CIRSR, EPSTI1, SORL1, GHITM, ARHGAP26, SIK3, TMA7, PPM1F, IRF7, DNAJA1, ITM2B, B2M, CUX1, RNASE1, NIN, SIGLEC5, BRI3, IVNS1ABP, CD53, PTPRC, CSNK1A1, OSM, SSH2, RPS9, NOP10, CALCRL, SCAMP2, FES, MARF1, ALCAM, ISG15, ISG20, KAT6A, FARS2, BLTP1, TAX1BP1, PRDX6, SOCS3, TEKT2, CD300A, TMEM154, PYCARD, AKIRIN1, SERPINE2, TCP11L2, CHCHD2, CLPTM1L, TLR6, TNFRSF1B, CCND3, TM9SF3, UBB, BHLHE40, RPL19, PREX1, HTRA2, GBP3, SIPA1, PFN1, IL1RAP, FAR2, CNPY3, LST1, IQSEC1, GMFG, NUDT3, RPSA, CWC15, MMP25, PRR14L, MX2, GALC, CHD1, PAIP2, YWHAB, DDX17, XYLT1, NBN, CDK19, MAML3, IFNAR1, S100A10, AKAP17A, OSBPL8, WBP1L, ERO1B, FGD4, GRK6, CD48, ARRB2, COX8A, CSDE1, ELOVL5, IFI27L2, SRSF11, SKIL, GBP7, RPS4Y1, PSME1, DDX60L, NAGK, ZNF148, AP1G1, FERMT3, GAB2, ARF1, USP28, JUNB, FOXO3, TIMP3, C5AR1, PLCB2, SLC2A3, CHST11, VCAN, KMT5B, ITCH, SF3B1, LMLN, PSTPIP1, EZR, ANP32A, TACC1, CDKN1B, RBM38, DMXL2, RPL36AL, TMSB10, USP36, PFKFB3, APOBR, NCF4, AP2B1, NDUFA1, RAB32, ASAP1, L2HGDH, RERE, RFLNB, FGD3, RNF24, GRN, BCAS3, RPS2, LSP1, S100A6, PVRIG, ZZEF1, ARID5A, RPS13, CIMAP1B, LSM10, BCL10, ATP5MC2, YWHAZ, TMEM219, AOAH, SAMSN1, TPD52L2, PIK3R1, SARAF, PAK1, SPARC, RAB11A, SLC31A2, PGLYRP1, TNFAIP3, HSD17B11, IDO1, SP100, PCBP1, PDE8A, PHF20L1, LIMD2, LMTK1, OSBPL11, TPR, TMEM43, ROMO1, ARID4B, LITAF, ATP2B4, OGA, RNASE6, FYB1, IPCEF1, DRC12, SWAP70, RARA, CAMK1D, GADD45B, YPEL3, RNF213, FNTB, RPL37A, RAP1B, PPP1R10, DUSP5, CAPZA2, TYROBP, SPAG9, CDC42SE1, ARHGAP4, ATP5MG, TM9SF2, PPP1R35, RUBCNL, ATF6, ITGAM, SLC16A3, PGS1, PTPN12, RTF2, CSF2RB, TPI1, SLC9A7, ALPK1, S100A8, CREG1, DOCK11, HERC3, SGK1, ANXA2, NDEL1, EEF2, HSH2D, PI16, MDM4, PADI4, PRMT9, DDX5, FTH1, AKAP13, STX3, RIGI, NPL, IFIT3, MT-CO3, PTPRE, SFTPC, TECPR2, KCNAB2, CLEC2B, CAPG, FNDC3B, SCAND1, LILRA6, HSD17B4, PTGES, KCTD12, GABARAP, BACH2, RESF1, SOD2, RPL18, NRDC, ATXN7, RBPMS, TAF10, VPS37B, HP1BP3, ADGRE5, CD46, GPR141, MT-CYB, TUBA1A, STAU1, MCU, MAP1LC3B, IFI6, STK17A, CTBP2, RNASET2, SHISA5, TMEM50A, IQGAP1, LAMTOR4, NFKBIA, TAGLN2, PLEKHM1, ATG12, FCGR2B, DEF8, COX5B, DOCK8, LPIN2, GTF2B, SGMS1, DGKG, ALDH3A2, PHF20, BID, PPP2R2A, AIM2, SMIM29, SFTPB, MMP9, RPL35, RSRP1, RPLP2, OXR1, FNBP1, LMO2, FAU, CCNL1, SAMD9, KCNJ2, SDHB, G6PD, GALNT3, PZP, ATP5F1E, MIA2, PHIP, TBC1D15, RGS6, BTN2A2, ENTPD1, GNB2, FBXW7, PLEKHJ1, PPM1M, RPL3, WDFY2, SAMTOR, LONRF3, SLC35A5, LDHA, EEF1B2, CELSR1, FCAR, IFNGR2, HIF1A, CXCL8, NABP1, RIN3, WDFY3, OSTF1, BABAM2, GSTP1, CCL4L1, ITGA5, SBDS, RPL38, TRIB1, JTB, RPS5, ZNF24, LMAN2, MT-ATP8, RIT1, CD82, COX6B1, BTG1, SYN2, CEP85L, SNW1, CD14, TNFSF13B, AMZ2, STXBP2, GNG2, S100A4, PLEK, PDE4B, CD59, ARSG, DDX24, APBB1IP, YTHDF3, IFIT2, PHACTR4

Column: ppat.1012456.s013.xlsx-NK_cells-Unnamed_0
Genes (174): SELPLG, ADORA2B, EZR, MCUB, BHLHE40, OPLAH, MZT2B, CLIC5, FLNA, CXCR3, GUK1, LAT2, FUOM, NCOR2, RGCC, CLCN7, CCL3, EOMES, DENND4A, CHCHD2, CIB1, IL7R, LDHA, GLRX, RPS9, LIMS1, ALOX5AP, GZMM, IKZF2, LYAR, CPT1A, SAMD3, KLRK1, MYO1D, CENPF, SELL, RGS2, BBLN, SAMTOR, BEAN1, FABP5, PLCG1, VEGFA, CCNI, MT-CYB, CSRNP1, CD300A, NCALD, PPP2R2B, AHI1, TGFB1, CD69, ICAM2, CXCR4, PACS1, GZMA, RPSA, CEMIP2, REL, RPS20, FGFBP2, IFI27L2, HSPH1, KCNQ5, ZFP36, COTL1, PRDX1, CD83, OLFM1, MAP3K8, TYROBP, SIGLEC6, NR4A2, CMA1, VAV3, CEP85, HSPD1, CALY, CD2, UTY, MT-CO1, CD79A, RBPMS, PDIA3, NFKBIA, ZFP36L2, LGALS3BP, CTSW, UPP1, PRKX, PAOX, LDHB, FCMR, PAG1, CMC1, COX7C, VMA22, RPL37A, PEBP1, FCRL6, RPS4Y2, TC2N, GZMK, MT-ND5, IFI6, TMEM154, AHNAK, RHOB, PTPN22, KLRB1, CAPG, RPS4Y1, IFI27, SPTBN1, EEF1A1, LDB2, BCL2A1, GPT2, MRPL14, SSBP4, CD151, KLF6, GPX4, ZC3H10, ITGAX, PDZRN3, IL16, CLEC12A, LTB, GSTK1, PRR5, PDGFD, FOS, UBALD2, ITM2C, DENND2D, CAMK4, GPBAR1, PECAM1, FKBP5, SNRPG, FTH1, ISCA1, CCR3, RPS24, TXNIP, SLFN12L, GTF3C1, SYNE3, CCL4L1, OSBPL5, HSPB1, RAMP3, RPL23A, RPS6KA2, GIMAP4, LAIR1, ID2, PPIA, MT-CO2, RUNX3, SHISAL2A, SLC38A2, HCST, MT-CO3, PDGFRB, TNFAIP3, CD48, ASL, CD3D, CD3E, BDH2, CD74, HEG1

Column: ppat.1012456.s013.xlsx-Non-classical_Monocytes-Unnamed_0
Genes (351): NPC2, PHRF1, VMP1, DDX3Y, SLC36A4, GPBAR1, CXCL10, CEP85, DHRS7, KAT6B, RAC2, RPLP1, NDUFC2, C1QC, COXFA4, STK38, MT2A, LDHA, TMOD3, RAB32, RPL37A, ATF3, SNRPG, FAF2, MT-ATP8, LYST, ARID5A, MT-ND2, RGS18, HRH2, DLD, MX1, ID2, ADGRE2, DAD1, PTPRC, PNP, METTL21A, SIK3, IL1B, SH2B2, RTN3, FBXW5, MRPL54, NAGA, CEBPB, COX6C, CTSA, ELL2, AKR1B1, BCL2A1, RPL35, VMA22, GTF2H5, SAMD9L, GPR137B, UBAP2, RSRP1, TPM4, SAMTOR, LAMTOR3, MS4A7, CPED1, CREM, CASP3, TLR2, OGFRL1, FGL2, ELOVL5, SLC25A37, AKR1C1, PGK1, RGS2, COX7C, ANXA1, MT-ND4, CACNA1A, PNPLA2, MZT2B, SEMA4D, RPL13A, MN1, ALCAM, ACTB, FAM53B, CSK, IKBIP, PIP4K2A, RHOB, SPN, ENTPD1, SLC16A3, DNAJA1, BST2, MT1E, LILRA5, HSD17B11, DLG1, ITM2B, ADORA2B, BTG1, RAMP3, SIGLEC6, CCT3, HIC1, IFI6, EREG, GTF2B, MRFAP1, CCNI, PGAP6, SCN2A, CDKN1A, CSF1R, SYN2, PALLD, PLTP, GPC5, LGMN, DDIT4, LAIR1, SSH2, CAPZA2, RNF167, RPS24, TIMM8B, JUNB, LGALS3, HBEGF, RBPMS, CSRNP1, CETP, PRDX1, ASAH1, FIS1, ADAM10, GAB1, ANXA2, SLC9A9, ZNF296, CST3, PVRIG, H2AC20, MT-ND5, CASP7, IVNS1ABP, ARHGDIB, APOBEC3A, SELENOT, GPR65, RRAS, C3AR1, ADCY7, CLEC7A, MT-ATP6, CDKN1B, SERBP1, MKKS, TMSB10, ZC3H10, KYNU, ARHGAP32, PTAFR, TKT, MYH9, RAMP2, ARID1A, NGFR, HCST, FOSB, FKBP1A, G0S2, TGFB1, PARP6, AIM2, VIM, BLVRB, SPARC, RRBP1, PECAM1, GSTM4, HK1, ITGAM, TNFSF13B, CD4, BIRC3, SUN2, P2RY8, EPB41L3, ARL6IP4, MTCH2, GUCY1B1, CASP1, LIPN, IRF2, SOD2, TMTC2, CRIP1, SHTN1, ATF4, LPP, SYN1, CHCHD2, SLC1A5, GALNT9, HBP1, HSPH1, COMMD6, FOXO3, GLIPR1L2, AFF4, TRIM28, ARF4, GRN, PTGIR, NDUFAF8, RPS20, PLD4, RNASEH2B, SMPDL3A, STAT1, LY6D, CLTC, LYZ, RPS4Y1, CPT1A, ELF4, ZBTB16, MED13L, RAB11A, CYTIP, CNTLN, PDIA6, RNF144B, RBM47, LILRA6, LRRK1, CD180, INSIG1, APOL6, MTHFD2, OSTF1, RSBN1L, RAPGEF1, TSC22D3, CPVL, S100P, MTHFS, TMEM219, MT-CO2, FOXN3, MT-CO1, RGS9, MT-ND3, VSTM1, CD151, DDX18, SUMO1, MT-CYB, AIF1, RARA, FYB1, CNN2, RPL23A, TMEM258, CCDC88B, MBNL2, PTPRE, APOL2, SSBP4, CMTM6, LARP1, DENND3, PTGES, FTH1, CRTAP, RPIA, CD300A, HNMT, MT-CO3, PIM3, YTHDC2, RUNX3, HEG1, ZNF703, MT-ND4L, ANXA4, SNTB1, FCER1G, LSM8, STMN1, ATP7A, IFI27, PLAAT4, TRAM1, GSTK1, THAP10, EEF1A1, RPSA, HEBP2, TMEM243, HSBP1, ICAM2, MIDN, TMEM140, LIMS1, CSRP1, HMOX1, RENBP, SCCPDH, NFE2L2, CD9, TUBB2B, CTSC, TMEM167A, CD47, AGER, ATP5F1B, AGPAT2, RNASE1, FABP5, MXD1, SDCBP, CLEC2B, SEM1, MT-ND6, ATP6V1B2, SGK1, CD300C, FKBP5, CD68, LGALS3BP, NLRP3, SH3BGRL, GNA13, POLR2E, TGFBR1, BAIAP2, FUOM, NXPE3, HSPA8, SLC43A2, CASP12, VMO1, KLF4, CACYBP, RAB2A, SERTAD1, FCN1, TNF, TIMP1
